Paper: PMC13583123
Source: Rummagene, which extracts columns of genes from supplementary tables. Genes are given as human symbols even where the study used another organism, and not in the table's order.

Column: ADVS-9999-e77747-s001.xlsx-DDR_Gene-RAD1-interacting_nuclear_orphan_protein_1
Genes (1775): AAAS AATF ABCC1 ABL1 ABRAXAS1 ACD ACE ACER2 ACHE ACKR3 ACTB ACTL6A ACTN4 ACTR2 ACTR3 ACTR5 ACTR8 ADA ADAM11 ADAM12 ADAMTS1 ADAMTS3 ADCY6 ADH6 ADPRS ADRM1 ADSL AEN AGO4 AGPAT1 AHCY AIM2 AK1 AK3 AKAP12 AKAP6 AKT1 AKT2 AKT3 ALDH3B2 ALDH8A1 ALDH9A1 ALKBH1 ALKBH2 ALKBH3 ALKBH5 ALKBH7 ALKBH8 ALYREF AMN1 ANKLE1 ANKRD1 ANKRD11 ANKRD28 ANKRD39 ANKRD44 ANKRD52 ANXA1 AP1G1 AP3B2 AP5S1 AP5Z1 APAF1 APBA3 APBB1 APC APEX1 APEX2 APLF APPBP2 APRT APTX AQR ARF1 ARID1A ARID1B ARID2 ARID3A ARL6IP1 ARNT ARNT2 ARPC1A ARPC1B ARPC2 ARPC3 ARPC4 ARPC5 ASCC1 ASCC2 ASCC3 ASF1A ASF1B ASH2L ASMTL ASTE1 ATAD5 ATF2 ATF7 ATM ATMIN ATOX1 ATP23 ATP5ME ATP5MJ ATP6V0A1 ATP6V0B ATP7A ATR ATRIP ATRX ATXN3 AUNIP AURKA AVPR1A AXIN1 AXIN2 BABAM1 BABAM2 BACH1 BAD BAG6 BAK1 BAP1 BARD1 BATF BAX BAZ1A BAZ1B BBC3 BCAM BCAP31 BCAS2 BCCIP BCL2 BCL2A1 BCL2L1 BCL2L10 BCL2L11 BCL2L12 BCL2L2 BCL3 BCL6 BCLAF1 BDH2 BEX3 BID BIK BIRC5 BLK BLM BMI1 BNIP3L BOD1L1 BOK BOLA2 BRAP BRAT1 BRCA1 BRCA2 BRCC3 BRD4 BRD7 BRF2 BRIP1 BRME1 BRSK1 BTG2 BTG3 BUB1 BUB1B C14orf39 C1QTNF6 C3AR1 CAB39 CACNA1I CALU CANT1 CARM1 CASP2 CASP3 CASP6 CASP7 CASP8 CASP9 CAT CBL CBS CBX1 CBX2 CBX3 CBX4 CBX5 CBX8 CCAR2 CCDC13 CCL13 CCL2 CCL28 CCL3 CCL4 CCN2 CCNA1 CCNA2 CCNB1 CCNB2 CCNB3 CCNC CCND1 CCND2 CCND3 CCNE1 CCNE2 CCNG1 CCNG2 CCNH CCNK CCNL2 CCNO CCNT1 CCNT2 CD209 CD28 CD36 CD44 CD53 CD69 CD74 CD8A CDA CDC14B CDC14C CDC20B CDC25A CDC25B CDC25C CDC34 CDC42 CDC45 CDC5L CDC6 CDC7 CDCA5 CDCA7 CDH13 CDIP1 CDK1 CDK12 CDK13 CDK2 CDK2AP1 CDK3 CDK4 CDK5 CDK5RAP3 CDK6 CDK7 CDK9 CDKN1A CDKN1B CDKN2A CDKN2AIP CDKN2D CEBPB CEBPG CENPE CENPF CENPS CENPX CEP164 CEP170 CEP63 CEPT1 CETN1 CETN2 CETN3 CFAP410 CGAS CHAF1A CHAF1B CHCHD6 CHD1L CHD2 CHD4 CHEK1 CHEK2 CHL1 CHRAC1 CHRNA4 CHRNA7 CHRNE CHTF18 CIB1 CIB2 CIDEB CINP CKS2 CLEC4M CLK2 CLOCK CLP1 CLSPN CLU CMPK2 CNKSR1 CNN1 CNOT1 CNOT10 CNOT11 CNOT12 CNOT2 CNOT3 CNOT4 CNOT6 CNOT6L CNOT7 CNOT8 CNOT9 CNTD1 COG6 COL17A1 COL3A1 COMMD1 COP1 COPB2 COPS2 COPS3 COPS4 COPS5 COPS6 COPS7A COPS7B COPS8 COX17 CRABP2 CRADD CREB1 CREBBP CRHBP CRIP1 CRY1 CRY2 CRYAB CSDE1 CSF2RB CSNK1A1 CSNK1D CSNK1E CSTF3 CTBP1 CTBP2 CTC1 CTCF CTDP1 CTLA4 CTNNB1 CTNND1 CUL3 CUL4A CUL4B CUL5 CXADR CXCL12 CXCL2 CXCL8 CXCR4 CXCR6 CYB5A CYBB CYBRD1 CYCS CYP19A1 CYP1A1 CYP39A1 CYP51A1 CYREN DAD1 DAPK1 DAXX DBF4 DBT DCLRE1A DCLRE1B DCLRE1C DCPH1 DCT DCTD DCTN4 DCTPP1 DCUN1D5 DDB1 DDB2 DDIAS DDIT3 DDIT4 DDIT4L DDR1 DDX1 DDX11 DDX18 DDX39B DDX5 DEK DGCR8 DGUOK DHX9 DIS3 DKC1 DLGAP5 DLX4 DMAP1 DMC1 DNA2 DNAJA1 DNALI1 DNMT1 DNTT DOCK2 DONSON DOT1L DRAM1 DRAM2 DSC2 DSCAM DTL DTX3L DUSP3 DUSP5 DUT DVL1 DVL2 DVL3 DYRK1A DYRK1B DYRK2 DYRK3 E2F1 E2F2 E2F4 E2F6 E2F7 E2F8 EDF1 EEF1E1 EEPD1 EFNB1 EFNB3 EGF EGFR EGLN3 EGR1 EID3 EIF1B EIF2AK4 EIF2S1 EIF3L EIF4A1 EIF4E EIF5A ELF4 ELL ELL3 ELOA ELOA2 ELOB ELOC EME1 EME2 EML4 EMSY ENDOU ENDOV ENPP5 ENTPD1 EP300 EP400 EPC1 EPC2 EPHA1 EPHA2 EPS8L1 ERBB2 ERCC1 ERCC2 ERCC3 ERCC4 ERCC5 ERCC6 ERCC6L2 ERCC8 EREG ESCO2 ESD ESR1 ETAA1 ETS1 EVI2A EXD2 EXO1 EXO5 EYA1 EYA2 EYA3 EYA4 FAAP100 FAAP20 FAAP24 FADS1 FAM111A FAM168A FAN1 FANCA FANCB FANCC FANCD2 FANCE FANCF FANCG FANCI FANCL FANCM FAS FASLG FBH1 FBLN1 FBLN2 FBXO31 FBXO4 FBXO45 FBXO5 FBXO6 FBXW7 FEM1B FEN1 FGF10 FGF2 FGFR4 FH FHIT FIGN FIGNL1 FIGNL2 FLOT1 FLYWCH1 FMN2 FMO4 FMR1 FN1 FNIP2 FOLH1 FOS FOSL1 FOXM1 FOXN3 FOXO1 FOXO3 FOXO4 FOXP1 FRAT1 FRZB FTO FUS FUT4 FXR1 FXR2 FZR1 G6PC1 GADD45A GADD45B GADD45G GADD45GIP1 GALNT2 GAR1 GBP1 GCLC GCNA GDF11 GEN1 GGA3 GGN GIGYF2 GINS2 GINS4 GLRX GLRX2 GM2A GML GMNN GMPR2 GNL1 GNPNAT1 GOLGA4 GOLPH3 GPD2 GPS1 GPX4 GRB2 GSDME GSK3B GSTA2 GSTP1 GTF2A2 GTF2B GTF2E2 GTF2F1 GTF2F2 GTF2H1 GTF2H2 GTF2H2C GTF2H3 GTF2H4 GTF2H5 GTF2I GTF3C5 GTSE1 GUK1 GYPB H2AC25 H2AX H2AZ1 HBEGF HCLS1 HDAC1 HDAC10 HDAC2 HDAC7 HDGFL2 HELB HELQ HELZ HERC2 HES1 HEXB HFM1 HGF HIBADH HIC1 HINFP HIPK1 HIPK2 HLA-DQA1 HLA-DQB1 HLTF HMCES HMGA1 HMGA2 HMGB1 HMGB2 HMGN1 HMOX1 HNMT HNRNPC HNRNPD HNRNPK HOXD9 HPCA HPF1 HPRT1 HRAS HROB HSD17B10 HSF1 HSF2 HSF2BP HSPB8 HTATSF1 HTRA2 HUS1 HUS1B HUWE1 ID1 IDH1 IER3 IFFO1 IFI16 IFI27 IFNGR1 IFNGR2 IGF1 IGFBP1 IGFBP3 IGHMBP2 IKBKE IKBKG IL10RB IL11RA IL16 IL18R1 IL1R1 IMMP2L IMPDH2 ING2 ING4 INIP INO80 INO80B INO80C INO80D INO80E INPP1 INSL4 INSR INTS3 INTS7 IP6K3 IRF2 IRF3 IRF7 IRS1 ISG15 ISY1 ITGAL ITGB1 ITGB5 ITGB8 ITIH2 ITPA ITPKB JMY JUN KASH5 KAT2A KAT5 KAT7 KCNK1 KDM1A KDM2A KDM4A KDM4B KDM4D KIF14 KIF22 KIFC1 KIN KLHL15 KMT5A KMT5B KMT5C KPNA2 KRAS KRT13 KRT8 LAMTOR5 LCK LCN2 LCP2 LDHC LDHD LDLR LEF1 LIG1 LIG3 LIG4 LIMS1 LINS1 LIPC LMNA LOX LRBA LRP1 LRRFIP2 LTO1 LYN MACROD1 MACROD2 MACROH2A1 MAD1L1 MAD2L1 MAD2L2 MAEL MAGEF1 MAJIN MAP2K6 MAP3K1 MAP3K20 MAP3K4 MAP3K7 MAPK1 MAPK10 MAPK12 MAPK14 MAPK15 MAPK3 MAPK8 MAPK9 MAPKAPK2 MAPT MARCHF7 MARF1 MARK3 MASTL MBD1 MBD2 MBD3 MBD4 MBD5 MBTD1 MC1R MCL1 MCM10 MCM2 MCM3 MCM3AP MCM4 MCM5 MCM6 MCM7 MCM8 MCM9 MCMDC2 MCPH1 MCRS1 MCTS1 MDC1 MDM2 MDM4 MECOM MEF2C MEIOB MEIOC MEN1 MET METTL3 MGAT2 MGME1 MGMT MICA MIF MINK1 MITF MLH1 MLH3 MLKL MLST8 MMP7 MMS19 MMS22L MNAT1 MNDA MOAP1 MOK MORC2 MORF4L1 MORF4L2 MPC2 MPG MPLKIP MPND MPP3 MRE11 MRNIP MRPL40 MRPS11 MRPS26 MRPS35 MRPS9 MSH2 MSH3 MSH4 MSH5 MSH6 MSX1 MSX2 MT1H MT1X MTA1 MTOR MTREX MUC1 MUS81 MUTYH MVP MYB MYBBP1A MYC MYD88 MYO5B MYO6 MYT1 N4BP2 NABP1 NABP2 NACC2 NAE1 NAP1L1 NBN NCAPD2 NCAPD3 NCAPG NCAPG2 NCAPH NCAPH2 NCBP2 NCOA6 NCOR1 NDC1 NDEL1 NDRG1 NDUFB6 NEDD4 NEIL1 NEIL2 NEIL3 NEK1 NEK11 NEK4 NELFA NELFB NELFCD NELFE NET1 NFAT5 NFATC2 NFATC2IP NFATC4 NFIA NFIB NFIC NFIX NFKB1 NFKB2 NFRKB NFX1 NFYB NGF NHEJ1 NHP2 NIPBL NKX3-1 NME1 NME3 NME4 NMT1 NNMT NONO NOP10 NOP53 NPAS2 NPLOC4 NPM1 NPR2 NRAS NRCAM NRDE2 NRK NRP2 NSD2 NSMCE1 NSMCE2 NSMCE3 NSMCE4A NT5C NT5C3A NT5M NTHL1 NUAK1 NUCKS1 NUDT1 NUDT15 NUDT16 NUDT16L1 NUDT18 NUDT21 NUDT3 NUDT9 NUP107 NUP133 NUP153 NUP155 NUP160 NUP188 NUP205 NUP210 NUP214 NUP35 NUP37 NUP43 NUP50 NUP54 NUP58 NUP62 NUP85 NUP88 NUP93 NUP98 NUPR1 NUPR2 NYNRIN OARD1 OAZ1 OGG1 OPRK1 ORC1 ORC2 ORC3 ORC4 ORC5 ORC6 OTUB1 OTUB2 PAFAH1B3 PAGR1 PAK1 PALB2 PARG PARK7 PARP1 PARP10 PARP2 PARP3 PARP4 PARP9 PARPBP PAXIP1 PAXX PBRM1 PBX1 PCBP4 PCDH1 PCGF2 PCK2 PCLAF PCNA PCSK5 PCYT2 PDCD10 PDCD2 PDCD5 PDE3A PDE4B PDE4DIP PDE6G PDGFRL PDHA1 PDK1 PDRG1 PDS5A PDS5B PEA15 PER1 PER2 PER3 PFN1 PGR PHC1 PHC2 PHC3 PHF1 PHF20 PHF21A PHF3 PHLDA1 PHLDA3 PIAS1 PIAS2 PIAS3 PIAS4 PIDD1 PIERCE1 PIF1 PIK3C2A PIK3C2B PIK3C2G PIK3C3 PIK3CA PIK3CB PIK3CD PIK3CG PIK3R1 PIK3R2 PIK3R3 PIK3R4 PIK3R5 PINX1 PLA2R1 PLAGL1 PLAU PLCL1 PLD6 PLK1 PLK2 PLK3 PLK5 PLRG1 PMAIP1 PML PMS1 PMS2 PNKP PNP POFUT1 POGZ POLA1 POLA2 POLB POLD1 POLD2 POLD3 POLD4 POLDIP2 POLDIP3 POLE POLE2 POLE3 POLE4 POLG POLG2 POLH POLI POLK POLL POLM POLN POLQ POLR1C POLR1D POLR1H POLR2A POLR2B POLR2C POLR2D POLR2E POLR2F POLR2G POLR2H POLR2I POLR2J POLR2K POLR2L POLR3C POLR3GL POLRMT POM121 POM121C POT1 PPA1 PPIA PPIE PPM1D PPOX PPP1CA PPP1R10 PPP1R12C PPP1R14A PPP1R15A PPP2CA PPP2CB PPP2R1A PPP2R1B PPP2R2A PPP2R3B PPP2R5A PPP2R5B PPP2R5C PPP2R5D PPP2R5E PPP3CA PPP4C PPP4R1 PPP4R2 PPP4R3A PPP4R3B PPP4R3C PPP4R4 PPP5C PPP6C PPP6R1 PPP6R2 PPP6R3 PRAP1 PRDM9 PRDX4 PRELP PRG2 PRIM1 PRIM2 PRIMPOL PRKAB1 PRKAB2 PRKACA PRKCA PRKCB PRKCD PRKCG PRKD2 PRKDC PRLR PRMT1 PRMT6 PRPF19 PRRX1 PRSS23 PSEN1 PSG1 PSG2 PSMA1 PSMA2 PSMA3 PSMA4 PSMA5 PSMA6 PSMA7 PSMA8 PSMB1 PSMB10 PSMB11 PSMB2 PSMB3 PSMB4 PSMB5 PSMB6 PSMB7 PSMB8 PSMB9 PSMC1 PSMC2 PSMC3 PSMC4 PSMC5 PSMC6 PSMD1 PSMD10 PSMD11 PSMD12 PSMD13 PSMD14 PSMD2 PSMD3 PSMD4 PSMD5 PSMD6 PSMD7 PSMD8 PSMD9 PSME1 PSME2 PSME3 PSME4 PSMF1 PTEN PTGER4 PTGFRN PTH PTMS PTPN11 PTPN18 PTPRCAP PTPRK PTPRN2 PTTG1 PTTG1IP PTTG2 PURA PWWP3A PYCARD PYHIN1 QPCT RAB11B RAB1B RAB2A RAB6A RAB7A RAB9A RABGGTB RAC1 RAC2 RAC3 RAD1 RAD17 RAD18 RAD21 RAD21L1 RAD23A RAD23B RAD50 RAD51 RAD51AP1 RAD51AP2 RAD51B RAD51C RAD51D RAD52 RAD54B RAD54L RAD54L2 RAD9A RAD9B RADX RAE1 RALA RANBP2 RAP2A RASSF1 RASSF7 RB1 RBBP4 RBBP5 RBBP6 RBBP7 RBBP8 RBL1 RBL2 RBM14 RBM17 RBM24 RBM3 RBM5 RBM6 RBMS1 RBP4 RBX1 RCHY1 RCOR1 RDM1 REC8 RECQL RECQL4 RECQL5 RELA REPIN1 REV1 REV3L REXO4 RFC1 RFC2 RFC3 RFC4 RFC5 RFWD3 RGCC RHNO1 RHOA RHOB RHOBTB3 RHOD RIF1 RIN2 RING1 RINT1 RIT2 RMI1 RMI2 RNASEH2A RNASEH2B RNASEH2C RNF111 RNF113A RNF138 RNF168 RNF169 RNF2 RNF4 RNF8 RNMT ROPN1L RPA1 RPA2 RPA3 RPA4 RPAIN RPL26 RPL7A RPS27A RPS27L RPS3 RPS6KA3 RPS6KA6 RPS6KB1 RPTOR RRM1 RRM2 RRM2B RTEL1 RUFY3 RUVBL1 RUVBL2 S100A11 SAA1 SAC3D1 SAMHD1 SCD SCMH1 SCP2 SDCBP SDE2 SEC13 SEC22A SEC23A SEC61A1 SEH1L SEM1 SEMA3B SEMA4D SEMA7A SERPINB2 SERPINB6 SERPINE2 SESN1 SESN2 SET SETD1A SETD2 SETD7 SETMAR SETX SF3A3 SFN SFPQ SFR1 SFRP2 SGCB SGK1 SGPL1 SHC1 SHISA5 SHLD1 SHLD2 SHLD3 SHPRH SIAH1 SIRT1 SIRT4 SIRT5 SIRT6 SIRT7 SKAP1 SKIL SKP2 SLC1A3 SLC30A5 SLC30A9 SLC31A2 SLC35B1 SLC6A1 SLC6A12 SLC9A6 SLCO2A1 SLF1 SLF2 SLFN11 SLX1A SLX1B SLX4 SMAD3 SMAD4 SMAD5 SMARCA2 SMARCA4 SMARCA5 SMARCAD1 SMARCAL1 SMARCB1 SMARCC1 SMARCC2 SMARCD1 SMARCE1 SMC1A SMC1B SMC2 SMC3 SMC4 SMC5 SMC6 SMCHD1 SMG1 SMG6 SMUG1 SMYD2 SNAI1 SNAI2 SNAPC4 SNAPC5 SNW1 SNX8 SOD1 SOD2 SOS1 SOS2 SOX4 SOX7 SOX9 SP100 SP140 SP3 SPATA18 SPATA22 SPDYA SPIDR SPINDOC SPIRE1 SPIRE2 SPO11 SPRED1 SPRED2 SPRED3 SPRTN SRSF6 SSBP1 SSR3 SSRP1 ST6GALNAC2 STAG1 STAG2 STAT1 STAT3 STAT5B STK11 STK33 STN1 STUB1 STX3 STXBP4 SUMO1 SUMO2 SUMO3 SUMO4 SUOX SUPT16H SUPT4H1 SUPT5H SURF1 SUSD6 SUV39H1 SWI5 SWSAP1 SYCP1 SYF2 SYK SYNC TADA3 TAF1 TAF10 TAF12 TAF13 TAF1C TAF6 TAF9 TAF9B TANK TAOK1 TAOK2 TAOK3 TARBP2 TBCA TCEA1 TCEA2 TCF7 TCF7L1 TCF7L2 TDG TDP1 TDP2 TELO2 TEN1 TENT4A TEP1 TERB1 TERB2 TERF1 TERF2 TERF2IP TERT TEX12 TEX15 TEX264 TFAM TFAP4 TFDP1 TFDP2 TFDP3 TFIP11 TFPI2 TFPT TGFB3 THOC1 THOC5 TIA1 TICRR TIE1 TIGAR TIMELESS TINF2 TIPIN TIPRL TK2 TLE1 TLK1 TLK2 TLN1 TMED2 TMEM109 TMEM161A TMX1 TNF TNFRSF10B TNFRSF1A TNFRSF1B TNIP1 TNKS TNP1 TOM1L2 TONSL TOP1 TOP2A TOP2B TOP3A TOP3B TOPBP1 TOPORS TP53 TP53AIP1 TP53BP1 TP53I11 TP53I3 TP63 TP73 TPM1 TPR TPT1 TRAF6 TRAIP TREX1 TREX2 TRIAP1 TRIM25 TRIM28 TRIM32 TRIM39 TRIP12 TRIP13 TRRAP TSG101 TSPYL2 TTC5 TTF2 TTI1 TTI2 TTK TWF1 TWIST1 TXNRD2 TYMP TYMS UBA1 UBA2 UBA52 UBA6 UBA7 UBB UBC UBD UBE2A UBE2B UBE2D2 UBE2D3 UBE2E2 UBE2I UBE2L3 UBE2L6 UBE2N UBE2NL UBE2T UBE2U UBE2V1 UBE2V2 UBE2W UBP1 UBQLN4 UBR2 UBR5 UCHL5 UFD1 UFL1 UGCG UHRF1 UIMC1 UMPS UNG UPF1 UPF3B USP1 USP10 USP11 USP16 USP28 USP3 USP43 USP44 USP45 USP47 USP51 USP7 USP9X UVRAG UVSSA VASP VAV3 VCAM1 VCP VCPIP1 VDAC3 VIM VPS28 VPS37B VPS37D VRK1 WAC WAS WDHD1 WDR33 WDR4 WDR48 WDR70 WDR76 WEE1 WNT1 WNT10A WNT10B WNT11 WNT16 WNT2 WNT2B WNT3 WNT3A WNT4 WNT5A WNT5B WNT6 WNT7A WNT7B WRAP53 WRN WRNIP1 XAB2 XIAP XNDC1N XPA XPC XRCC1 XRCC2 XRCC3 XRCC4 XRCC5 XRCC6 YAP1 YBX1 YJU2 YWHAB YWHAE YWHAG YWHAH YWHAQ YWHAZ YY1 ZBTB1 ZBTB38 ZBTB4 ZBTB40 ZBTB7A ZC3H12A ZDHHC16 ZFYVE26 ZGRF1 ZMAT3 ZMPSTE24 ZMYND8 ZNF365 ZNF385A ZNF507 ZNF668 ZNF707 ZNF830 ZNHIT1 ZRANB3 ZSWIM7 ZWINT
